Paper: PMC8163828
Gene lists read by software from the paper's tables and supplementary files (Rummagene). Names were converted to human gene symbols, whatever the organism studied; row order is not kept.

Column: 41467_2021_23445_MOESM8_ESM.xlsx-EwS_with_ctDNA_-_shorter-Antibody; 41467_2021_23445_MOESM8_ESM.xlsx-EwS_with_ctDNA_-_longer-Antibody; 41467_2021_23445_MOESM8_ESM.xlsx-EwS_without_ctDNA_-_shorter-Antibody; 41467_2021_23445_MOESM8_ESM.xlsx-EwS_without_ctDNA_-_longer-Antibody; 41467_2021_23445_MOESM8_ESM.xlsx-non-EwS_sarcomas_-_shorter-Antibody; and 2 more
Caption: had significantly different S/L ratios compared to healthy controls (Fig. 4d and Supplementary Data **6**)  Supplementary Dataset 6
Genes (147): AFF1 AR ATF3 BACH2 BATF BCL11A BCL3 BCL6 BCOR BDP1 BHLHE40 BRD4 BRF1 BRF2 CBFB CBX2 CBX8 CCNT2 CDK7 CDK9 CDX2 CEBPA CEBPB CHD1 CREBBP CTCF E2F1 E2F4 E2F6 EGR2 ELF1 ELK4 EP300 ERG ESR1 ESR2 ETS1 EZH2 FLI1 FOS FOSB FOSL2 FOXA2 FOXP2 GABPA GATA1 GATA2 GATA3 GATA6 GFI1B GTF2B HDAC1 HDAC2 HMGN3 HNF4A HSF1 IKZF1 IRF1 IRF2 IRF3 JUN KDM1A KDM4A KDM5B KDM5C KMT2A LMO2 LYL1 MAFK MED1 MED21 MEF2A MEIS1 MYB MYC MYH11 NANOG NCOA3 NCOR1 NCOR2 NFE2 NFYA NFYB NOTCH1 NR2C2 NR2F2 NR3C1 NSD2 PGR PHF8 PML POLR2A POLR3A POU2F2 POU5F1 PPARGC1A RAD21 RARA RARG RBBP5 RBPJ REST RNF2 RUNX1 RUNX1T1 RUNX3 RXRA SAP30 SETDB1 SIRT6 SIX5 SMAD1 SMAD3 SMARCA4 SMARCC1 SMARCC2 SMC1A SMC3 SOX2 SP1 SPI1 SRF STAG1 STAT1 STAT2 STAT3 SUPT20H SUZ12 TAF1 TAL1 TBP TCF12 TCF3 TCF7L2 TFAP2A TP53 TRIM24 USF2 VDR WRNIP1 YY1 ZBTB33 ZNF143 ZNF217 ZNF263 ZNF274 ZZZ3
